Gene lists read by software from the paper's tables and supplementary files (Rummagene). Names were converted to human gene symbols, whatever the organism studied; row order is not kept.

Genes (28): PDX1 PRXL2A ACO1 KLRC4-KLRK1 ACACA BTN1A1 KCNA6 GALR1 C9 UCHL3 CIMIP1 TCAP NAT1 CLU CCNB1 LIPA A2M SEMG1 INSR CSNK1G3 SLC25A4 COL8A2 DEFA3 PLAGL2 MCM4 GINS4 RBM11 NINJ2
Column: 41388_2019_868_MOESM2_ESM.xlsx-Supplementary_Table_1-Unnamed_11
Caption: frequency of copy number gains and losses recapitulated findings from previous studies (Supplementary Fig. **1a–d**)  Supplementary Tables (PDF)

Genes (24): PLAT PTEN ASIC2 DEFA4 GRP TBC1D4 GPAT4 RNF6 NR1D1 NAT2 DPYSL2 CDH6 PLIN2 KIF3B DMXL1 DDR1 RAD52 CDK7 APP TSPAN14 COL9A2 SEMG2 MYO1F NDUFA9
Column: 41388_2019_868_MOESM2_ESM.xlsx-Supplementary_Table_1-Unnamed_12
Caption: frequency of copy number gains and losses recapitulated findings from previous studies (Supplementary Fig. **1a–d**)  Supplementary Tables (PDF)

Genes (29): LIPF CASP3 PRXL2A ACLY SAMSN1 SRSF6 APOBEC1 NKX6-3 TM9SF4 HNRNPM ACP1 DUSP4 EFNA5 DSP CSF3R LMAN1 RPL21 APOH POLB NINJ2 APCDD1L ADRA1A KDM5A MED24 CKMT2 CDH9 DEFA5 PIBF1 ATP5PF
Column: 41388_2019_868_MOESM2_ESM.xlsx-Supplementary_Table_1-Unnamed_13
Caption: frequency of copy number gains and losses recapitulated findings from previous studies (Supplementary Fig. **1a–d**)  Supplementary Tables (PDF)

Genes (28): NDUFA7 CH25H ACYP2 MBP RAD52 PRKDC CLCN3 CTPS1 STARD3 WASF3 DEFA6 ASAH1 DYDC2 NUDT2 SLPI BAGE5 ARHGDIB CA4 SLC6A12 ERCC8 FER KLF12 CDH10 E2F3 BACH1 AP2B1 EPHX2 TPX2
Column: 41388_2019_868_MOESM2_ESM.xlsx-Supplementary_Table_1-Unnamed_14
Caption: frequency of copy number gains and losses recapitulated findings from previous studies (Supplementary Fig. **1a–d**)  Supplementary Tables (PDF)

Genes (28): BAGE4 SLC6A13 CYP4A11 CRHBP AMD1 AQP3 ART4 PAPSS2 DIS3 HSD17B4 KDM5A CPE STK4 BAGE DEFB1 EXTL3 ADCY3 ALDH3A1 POFUT1 ATP6V1B2 SFRP1 DAB2 MC4R CASC3 DYDC1 CACNG1 EDN1 MAP2K7
Column: 41388_2019_868_MOESM2_ESM.xlsx-Supplementary_Table_1-Unnamed_15
Caption: frequency of copy number gains and losses recapitulated findings from previous studies (Supplementary Fig. **1a–d**)  Supplementary Tables (PDF)

Genes (32): CD79B ACTC1 CTSO AANAT EIF5AL1 ARG1 MYCBP2 NARS1 BCAT1 CXADR ALK PTK2B FGF10 DHFR SLC20A2 SERPINA3 DEFB4A MINPP1 RPS28 POLR1D KCNN2 YWHAB SERPINB1 BMP1 CYP4B1 BAGE3 IKZF3 SLC6A12 ALDH3A2 AQP7 TEAD4 REM1
Column: 41388_2019_868_MOESM2_ESM.xlsx-Supplementary_Table_1-Unnamed_16
Caption: frequency of copy number gains and losses recapitulated findings from previous studies (Supplementary Fig. **1a–d**)  Supplementary Tables (PDF)

Genes (31): CHAD MATN4 POLR3D ACTN1 APBA2 DPH2 BAG1 CCL25 SLC6A13 KIF20B ACOX1 F13A1 TULP3 UBE2V2 GSR NFATC1 FBXL3 GABPA RAPGEFL1 HM13 LOX ATP8A2 CLN8 C1R ADGRB3 F2R DCTD ALDOC APOB ASIC1 FYB1
Column: 41388_2019_868_MOESM2_ESM.xlsx-Supplementary_Table_1-Unnamed_17
Caption: frequency of copy number gains and losses recapitulated findings from previous studies (Supplementary Fig. **1a–d**)  Supplementary Tables (PDF)

Genes (33): VDAC3 MAN2A1 CDKN2A CCN5 C1S IFIT5 RHOB GTF2E2 USP12 ACYP1 BNIP3L KLHL1 CLTC ADRB2 SNAPC2 BCKDHB MSRA AOC2 FGF23 PLAC9 ACTG1 EDN2 GSDMB ACVR1B B2M PDRG1 GDNF FOXF2 GRIK1 F2RL1 TEAD4 SERPINB2 ETFDH
Column: 41388_2019_868_MOESM2_ESM.xlsx-Supplementary_Table_1-Unnamed_18
Caption: frequency of copy number gains and losses recapitulated findings from previous studies (Supplementary Fig. **1a–d**)  Supplementary Tables (PDF)

Genes (33): ZCCHC24 ATP8B1 PANK1 AKT1 STXBP2 MCC NCAM2 ELAVL4 COX11 APC BORA ZFP36L2 DYRK4 F11 C3AR1 CHRNA2 TULP3 CDKN2B LIPI COX4I2 F2RL2 PRDM1 TNKS ACVRL1 NRG1 KAT6A ATP6V0A1 MTIF3 PPP1R1B GHR BIRC5 FOXC1 SGK2
Column: 41388_2019_868_MOESM2_ESM.xlsx-Supplementary_Table_1-Unnamed_19
Caption: frequency of copy number gains and losses recapitulated findings from previous studies (Supplementary Fig. **1a–d**)  Supplementary Tables (PDF)

Genes (32): CACNA1C VAV1 MIEN1 TMPRSS15 PAM ADCY6 FGF23 MYLK2 RNLS FAAH CCNC AKAP3 CAD HMGCS1 CSH1 BUB1B BLMH ARSB GABBR1 MYOM2 FOXD1 CLU CHRNA6 APOH TOMM34 ACSL1 KCTD12 PNOC GSX1 ARG2 DMRT1 SERPINB5
Column: 41388_2019_868_MOESM2_ESM.xlsx-Supplementary_Table_1-Unnamed_20
Caption: frequency of copy number gains and losses recapitulated findings from previous studies (Supplementary Fig. **1a–d**)  Supplementary Tables (PDF)

Genes (34): CCND2 SH2D4B PPP2CB FAT1 COMMD6 FHL3 CGA DEFB118 CALM2 GTF2H2 SERINC3 LNX2 ELAVL2 DYRK4 AP3M2 POTED ABCD2 DLGAP2 RAD51AP1 SOD1 PGAP3 ARHGDIA BDKRB1 CSH2 PGGT1B CAPN3 ALDH7A1 TNFSF14 BRCA1 IL7R SERPINB8 GCNT2 CTSB STAMBPL1
Column: 41388_2019_868_MOESM2_ESM.xlsx-Supplementary_Table_1-Unnamed_21
Caption: frequency of copy number gains and losses recapitulated findings from previous studies (Supplementary Fig. **1a–d**)  Supplementary Tables (PDF)

Genes (34): FGA BDKRB2 SERPINB10 MFHAS1 PAN3 ATAD1 CNR1 CACNB1 HSPA13 TNFSF9 CSHL1 ORMDL3 CD4 SPIDR FOXE3 CA4 ACR DUSP15 BHMT LIFR WRN CHRM5 DPYSL2 PKIG ABAT TSPAN9 ABCA4 CENPA PPIC GZMA AMHR2 FOXD4 AKAP3 GMDS
Column: 41388_2019_868_MOESM2_ESM.xlsx-Supplementary_Table_1-Unnamed_22
Caption: frequency of copy number gains and losses recapitulated findings from previous studies (Supplementary Fig. **1a–d**)  Supplementary Tables (PDF)

Genes (33): ACADM CHRNA7 MLANA GMPR ZPBP2 GZMK COL9A1 ABCA3 DKK4 RAD51AP1 ACO2 RASL11A CYP1B1 CACNG1 SERPINB13 CDC6 NPR3 CYB561 BTF3 ANKRD22 ZFP36L1 FGB SNX2 ARHGEF10 RBPJL FOXD2 APOF RAB11B CD9 DUSP4 TIAM1 ERC1 FZD3
Column: 41388_2019_868_MOESM2_ESM.xlsx-Supplementary_Table_1-Unnamed_23
Caption: frequency of copy number gains and losses recapitulated findings from previous studies (Supplementary Fig. **1a–d**)  Supplementary Tables (PDF)

Genes (34): ACE LIPJ ADORA2A L3MBTL1 CAMK4 CALM1 ADORA3 OXCT1 TPTE MZT1 DDX1 UBXN8 PMAIP1 GRIK3 CCR7 FGG CD27 COL10A1 ITFG2 GNL1 CD7 HEXB ADCY7 SRP19 B4GALT1 TSPAN9 CKMT1B EGR3 KBTBD11 WIPF2 TRIP10 GOLGA7 AQP2 SHISA2
Column: 41388_2019_868_MOESM2_ESM.xlsx-Supplementary_Table_1-Unnamed_24
Caption: frequency of copy number gains and losses recapitulated findings from previous studies (Supplementary Fig. **1a–d**)  Supplementary Tables (PDF)

Genes (35): CAMK2A SPAG11B COL12A1 GUCA2A PRKAA1 NRIP1 PRMT8 HMGCR SERPINA6 AQP5 RAB27B GSDMA ADCY8 ERC1 ADCY9 DNMT3A GLDC ST8SIA4 ACACB SH2D3A DUT TP53TG5 CD69 DDX5 CNP NOL4L FRG1 GPLD1 AGL CD79B DMTN DCTN6 THAP1 GRK3 SFTPA1
Column: 41388_2019_868_MOESM2_ESM.xlsx-Supplementary_Table_1-Unnamed_25
Caption: frequency of copy number gains and losses recapitulated findings from previous studies (Supplementary Fig. **1a–d**)  Supplementary Tables (PDF)

Genes (36): SYNJ1 IFT52 GK3 ANGPT1 RBPMS PARP11 SERPINB3 HTR1A SFTPA2 ERN1 GUCA2B ENTPD5 EPHX2 FBXO25 DNAJA1 GPX5 CLEC4M AQP6 GALNT8 ACADS RNF170 EPB42 CDKN1B MSL1 COL19A1 PRLR REEP5 ALDOA CAMLG AK4 DTNB CDK3 CPD CCM2L ADSL ADA
Column: 41388_2019_868_MOESM2_ESM.xlsx-Supplementary_Table_1-Unnamed_26
Caption: frequency of copy number gains and losses recapitulated findings from previous studies (Supplementary Fig. **1a–d**)  Supplementary Tables (PDF)

Genes (35): AP1B1 PTGER4 E2F6 URAD ATG12 INPP5B CHD4 CAST ERLIN2 BPTF ALDH2 GABRA5 COX7A2 H1-2 FOXN3 AGPAT5 ARF3 TUBB4A LIPM FERRY3 GLRB ADRA1D ITFG2 SERPINB4 ANXA13 OSER1 AQP8 ALX3 CRYBA1 CLDN8 CLTC POMK IL6ST EXTL3 IFNA1
Column: 41388_2019_868_MOESM2_ESM.xlsx-Supplementary_Table_1-Unnamed_27
Caption: frequency of copy number gains and losses recapitulated findings from previous studies (Supplementary Fig. **1a–d**)  Supplementary Tables (PDF)

Genes (36): DEFB103B GABRB3 PIGT CSF3 PTK2B CCN2 CREBL2 ABCC6 CHGA PRMT8 APAF1 JAG1 PLPBP ARHGDIB ADAMTS1 LRRC3C KIF2A GINS4 CCNB1 SLC16A12 TIMM44 H1-3 GPM6A RAD1 ATP6V1C1 CSH1 ARSA FDXR KLHL27 TIGAR EPAS1 AMPD1 ACAT1 IFNA2 NREP TCF4
Column: 41388_2019_868_MOESM2_ESM.xlsx-Supplementary_Table_1-Unnamed_28
Caption: frequency of copy number gains and losses recapitulated findings from previous studies (Supplementary Fig. **1a–d**)  Supplementary Tables (PDF)

Genes (35): GRIA2 H1-4 CCNH ART4 TRIM35 URB1 ADGRB1 ACRV1 AARS1 AMPD2 FDFT1 IFNA4 ZNF236 RPL37 MPL DBNDD2 CSH2 APOF AHCY TTLL9 WNK1 HOOK3 ATN1 GABRG3 ERBB2 CSMD1 EEF1A1 CKB ARHGDIG PNPLA6 GALK1 ARVCF PARP11 TNPO1 FKBP1B
Column: 41388_2019_868_MOESM2_ESM.xlsx-Supplementary_Table_1-Unnamed_29
Caption: frequency of copy number gains and losses recapitulated findings from previous studies (Supplementary Fig. **1a–d**)  Supplementary Tables (PDF)

Genes (37): PHC1 ADIPOR2 MCPH1 IFNA5 CSHL1 EPB41L2 SELENOP GUCY1A1 FOSL2 FERRY3 ASXL1 MTF1 OSGIN2 ATF4 ARHGEF18 CD180 KIF13B CD14 ACTN3 GANC ATP2A1 EVI2A RWDD2B GH1 ARL1 SMIM19 ABAT JPH2 ASIP H1-5 CRIP1 SERPINB7 FGL1 AMY1A IFIT1B ATF1 SNCAIP
Column: 41388_2019_868_MOESM2_ESM.xlsx-Supplementary_Table_1-Unnamed_30
Caption: frequency of copy number gains and losses recapitulated findings from previous studies (Supplementary Fig. **1a–d**)  Supplementary Tables (PDF)

Genes (37): CD209 DEFB115 ABCA3 TIGAR CD74 KCNK15 GUCY1B1 CA1 ATP5F1E H1-6 MAP1B PPP1R3B GPAT4 MUTYH GRK2 EPHA7 WNT5B ATP5F1B CRIP2 ATP6V0C IFNA6 GH2 FSHR EVI2B TNFRSF11A PJA2 SKP2 ASCL1 EMP1 LEPROTL1 GFRA2 CSNK1D GATM AMY1B LIPK ATP6V1E1 OLIG2
Column: 41388_2019_868_MOESM2_ESM.xlsx-Supplementary_Table_1-Unnamed_31
Caption: frequency of copy number gains and losses recapitulated findings from previous studies (Supplementary Fig. **1a–d**)  Supplementary Tables (PDF)

Genes (36): SLC25A10 ANGPTL4 SLC1A3 ATP5MC2 AMY1C HGSNAT ATP2A2 BCR ERI1 CTDP1 ADGRA2 DIO2 DEFB116 CDC25C ADCY7 USP16 GRB2 GDAP1L1 IFNA7 CA2 RHNO1 FABP7 LIPN GCHFR MAP3K1 WNK1 MYCL EZH1 APLNR GNRH1 HMGB2 PPIP5K2 ENO2 TNFRSF17 AVP H2AC8
Column: 41388_2019_868_MOESM2_ESM.xlsx-Supplementary_Table_1-Unnamed_32
Caption: frequency of copy number gains and losses recapitulated findings from previous studies (Supplementary Fig. **1a–d**)  Supplementary Tables (PDF)

Genes (36): CYB561 LOXL2 MSH3 TNFAIP8 FOXO3B SOCS6 GCKR NRIP2 BID GRIN2C ABCA1 FOXO3 IFNA8 DIO3 MARCHF2 CBLN1 EPS8 CA3 NKX6-3 ADCY9 DEFB119 ATP2B1 NASP ADIPOR2 CCT8 AMY2A CDK7 ALDH3B1 CLDN23 HPGD BCL2L1 BCAT1 PDIA3 PURG H2AC7 TARS1
Column: 41388_2019_868_MOESM2_ESM.xlsx-Supplementary_Table_1-Unnamed_33
Caption: frequency of copy number gains and losses recapitulated findings from previous studies (Supplementary Fig. **1a–d**)  Supplementary Tables (PDF)

Genes (36): CD320 BTG3 SCARA3 ACE NDUFS5 CDO1 AP1G1 LPL ZBTB35 SNX24 KLLN TXNL1 ETV6 CALB1 DEFB104A DLST NAIP AMY2B ABCA2 POTEA H2BC5 BIK ATP5F1B BICD1 FRK WNT5B H3-3B IFNA10 BFSP1 ALDH3B2 FLII CCNF TTPAL DEFB121 CCDC77 MSH6
Column: 41388_2019_868_MOESM2_ESM.xlsx-Supplementary_Table_1-Unnamed_34
Caption: frequency of copy number gains and losses recapitulated findings from previous studies (Supplementary Fig. **1a–d**)  Supplementary Tables (PDF)

Genes (33): FGF6 SARAF TMED7 FYN CD19 RUNX1T1 RETN CRACR2A BIRC2 ONECUT2 ADAMTS5 ABL1 TSPO RHNO1 DYNC1H1 BMP2 H2BC3 PDE4D IFNA13 ING2 PABPC1L ITPKA RHOC DDX5 CDX1 HLF GTF3C2 MSR1 CACNB3 OSMR FLOT2 NFYC AVPR1A
Column: 41388_2019_868_MOESM2_ESM.xlsx-Supplementary_Table_1-Unnamed_35
Caption: frequency of copy number gains and losses recapitulated findings from previous studies (Supplementary Fig. **1a–d**)  Supplementary Tables (PDF)

Genes (36): BIRC3 YBX1 EIF2S1 H1-1 GAST BMP7 NUP155 TOX2 PRR16 FKBP4 LTN1 DEFB123 CDR2 CCNT1 CDH17 GPR108 ARNT PRAG1 ABO HADHA BCL7A ICAM2 ELP3 PIK3R1 NRIP2 CETN3 IFNA14 NEFM GABRR1 ERN1 AGRP VPS4B IVD MPPED1 IRF2 CACNA2D4
Column: 41388_2019_868_MOESM2_ESM.xlsx-Supplementary_Table_1-Unnamed_36
Caption: frequency of copy number gains and losses recapitulated findings from previous studies (Supplementary Fig. **1a–d**)  Supplementary Tables (PDF)

Genes (34): KLKB1 CCDC25 LTK NEFL COX6C BPI CCDC77 HFE EIF5 GABRR2 PAIP1 COMMD10 XAB2 APLP2 CHKB MRPL58 CD63 CHD1 CLCN7 IFNA16 FOXM1 ZNF516 ALDOA ATP1A1 PRDX1 FBXL14 DEFB124 SYS1 BTG1 ACO1 G6PC1 HADHB CLDN17 EVPL
Column: 41388_2019_868_MOESM2_ESM.xlsx-Supplementary_Table_1-Unnamed_37
Caption: frequency of copy number gains and losses recapitulated findings from previous studies (Supplementary Fig. **1a–d**)  Supplementary Tables (PDF)

Genes (33): MAP1A BRF2 FITM2 APOA1 HIVEP1 COMT GJA1 ENTPD6 CKMT2 IFNA17 ATP5PB CRACR2A AMFR HPCAL1 TSHZ1 BPTF CLN3 SCARB1 ITGB4 MRPS30 CDK2 MCOLN1 HEMK2 NKX3-1 RAD17 MTNR1A KAT2A PLIN2 DCP1B CYC1 TDRP POU3F1 GAPDH
Column: 41388_2019_868_MOESM2_ESM.xlsx-Supplementary_Table_1-Unnamed_38
Caption: frequency of copy number gains and losses recapitulated findings from previous studies (Supplementary Fig. **1a–d**)  Supplementary Tables (PDF)

Genes (36): KCNJ2 FASN APOA4 CD63 ERICH1 WFDC12 FOXN2 EML1 CCR10 B4GALNT3 MEIS2 GNB3 CD226 PCM1 CAMSAP3 CPT1B AQP8 CDK4 BCL9 NEK1 CACNA2D4 CYP11B1 GPR6 HLA-A AP3S1 USP25 IFNA21 COX6A2 XKR7 RASGRF2 GIN1 SUB1 AK1 PPT1 CD40 INTS9
Column: 41388_2019_868_MOESM2_ESM.xlsx-Supplementary_Table_1-Unnamed_39
Caption: frequency of copy number gains and losses recapitulated findings from previous studies (Supplementary Fig. **1a–d**)  Supplementary Tables (PDF)

Genes (34): ZNF596 KCNJ16 CDK2 CRKL GRB7 CDKN1B MFAP1 PSMB2 RPS23 PDZD2 SLC25A23 COX7C ID2 MALT1 TRIM36 CYP11B2 RIMS4 HUNK GRIK2 CREBBP FBXL14 GPR19 CDC25B PDGFRL MCTS2 ALAD FDXR APOC3 NPY1R ERH PBK APRT BRDT HLA-E
Column: 41388_2019_868_MOESM2_ESM.xlsx-Supplementary_Table_1-Unnamed_40
Caption: frequency of copy number gains and losses recapitulated findings from previous studies (Supplementary Fig. **1a–d**)  Supplementary Tables (PDF)

Genes (34): CNTN1 IFNB1 FEM1C KCNF1 IQSEC3 ESR2 ARCN1 PTPRF PNOC ALDH1A1 ZNF557 TXNL4A CDK4 FOXJ1 KPNA2 C8A HCRT CRYM ZNF395 DCP1B ABCC6 R3HDML RBM11 CRHBP CRYBA4 DECR1 NNT GRIN2B NPY2R TRPM1 HLA-F SMN1 HDAC2 CDH4
Column: 41388_2019_868_MOESM2_ESM.xlsx-Supplementary_Table_1-Unnamed_41
Caption: frequency of copy number gains and losses recapitulated findings from previous studies (Supplementary Fig. **1a–d**)  Supplementary Tables (PDF)

Genes (33): GUCY2C ALDH1B1 DEFB105A HLA-G SEMA6A B4GALNT3 C8B ESRRB SMN2 CTF1 HSF2 CERS4 IFNW1 HAPLN1 TEX15 CMKLR1 LLGL2 ARHGDIG HSD17B1 COL2A1 TTC33 GAA DPYS PHOX2A PPP2R2A NDN GTSF1L KCNK3 ADNP2 CRYBB1 CEBPB RLF NPY5R
Column: 41388_2019_868_MOESM2_ESM.xlsx-Supplementary_Table_1-Unnamed_42
Caption: frequency of copy number gains and losses recapitulated findings from previous studies (Supplementary Fig. **1a–d**)  Supplementary Tables (PDF)

Genes (34): DENND1C PHLPP1 GYS2 IFI35 COX6A1 CRYBB2 CENPB ALDOB CSF1R MIS18A FNTB RPS8 CYLD GALK1 OCA2 HFE KCNS3 LRTM2 CAPZA1 LPO DEFB106A WFDC5 TAF9 AMACR EPB41L4A ZFHX3 DUSP26 INSL4 ARL2 E2F5 PPP3CC HTR1B CREBL2 GATB
Column: 41388_2019_868_MOESM2_ESM.xlsx-Supplementary_Table_1-Unnamed_43
Caption: frequency of copy number gains and losses recapitulated findings from previous studies (Supplementary Fig. **1a–d**)  Supplementary Tables (PDF)

Genes (30): ECI1 FBXL17 TBCA AMBP ATP2A1 LRRC8E FOS EEF1D SFTPC ARRB1 IQSEC3 IGFBP4 NIPBL JAK2 HTR1E PLRG1 CHGB NEDD4L PLCB2 CASQ2 CSF2 MAP3K3 CS HMBOX1 DEFB107A SFPQ KHK CPM IAPP GCGR
Column: 41388_2019_868_MOESM2_ESM.xlsx-Supplementary_Table_1-Unnamed_44
Caption: frequency of copy number gains and losses recapitulated findings from previous studies (Supplementary Fig. **1a–d**)  Supplementary Tables (PDF)

Genes (28): CRY1 CHRNA4 CD2 SLC7A2 YTHDC2 ANXA1 ST3GAL3 CRYBB3 SEPTIN1 EXT1 RAI14 KIF3C CSNK1A1 MLLT3 IMPG1 ITPR2 ATM ATP6V0C JUP CYP27B1 PPID WDR7 FUT8 RNF122 THBS4 GH1 RAD51 MPO
Column: 41388_2019_868_MOESM2_ESM.xlsx-Supplementary_Table_1-Unnamed_45
Caption: frequency of copy number gains and losses recapitulated findings from previous studies (Supplementary Fig. **1a–d**)  Supplementary Tables (PDF)

Genes (30): GALC ADAMTS10 SERF1A LHCGR FXYD2 MSMO1 CD53 STIL GH2 ID4 EYA1 BBS2 FBXO4 DNASE1 NUDT12 KPNA5 COL9A3 CS PIGN DGKA ZNF703 KCNA1 SLC18A1 KCNJ12 LRTM2 TRIM37 CSF2RB MTAP CSNK1G3 RYR3
Column: 41388_2019_868_MOESM2_ESM.xlsx-Supplementary_Table_1-Unnamed_46
Caption: frequency of copy number gains and losses recapitulated findings from previous studies (Supplementary Fig. **1a–d**)  Supplementary Tables (PDF)

Genes (30): TNFRSF17 CSRP2 DROSHA TSSK1B FABP4 RTTN UTS2R NDUFB6 SFRP2 SCG5 IRF4 NUDT2 BAD STC1 CD58 PRAM1 ENC1 GPX2 CSE1L TTI2 SLC2A1 KRT9 LAMA2 DNASE1L2 CSNK1E LTBP1 NME1 KCNA5 VCAN DDIT3
Column: 41388_2019_868_MOESM2_ESM.xlsx-Supplementary_Table_1-Unnamed_47
Caption: frequency of copy number gains and losses recapitulated findings from previous studies (Supplementary Fig. **1a–d**)  Supplementary Tables (PDF)

Genes (30): CSNK2A1 EPCAM SLC12A1 LAMA4 TDO2 KCNG2 XKR5 BBS1 FZD3 FABP5 KRT10 DDX11 NME2 GSTZ1 APBA1 KCNA6 ZNF414 TSLP GPS1 CTNNA1 CYP2D7 AP3B1 E4F1 NFIB SLC45A2 CHI3L2 JARID2 CYP27B1 STMN4 SLC6A9
Column: 41388_2019_868_MOESM2_ESM.xlsx-Supplementary_Table_1-Unnamed_48
Caption: frequency of copy number gains and losses recapitulated findings from previous studies (Supplementary Fig. **1a–d**)  Supplementary Tables (PDF)

Genes (31): MRPL39 KRT12 RXFP3 MAK DGKA FBN3 AQP3 TAL1 DMXL1 MAK16 CYP2D6 EIF4B GRB2 TLL1 CA5A CST1 PLPP1 CCND1 NFX1 EMP2 MATN3 GEM GTF2A1 SALL3 MACIR TUSC3 PECAM1 MARCKS CLCA1 SNRPN KCNJ8
Column: 41388_2019_868_MOESM2_ESM.xlsx-Supplementary_Table_1-Unnamed_49
Caption: frequency of copy number gains and losses recapitulated findings from previous studies (Supplementary Fig. **1a–d**)  Supplementary Tables (PDF)

Genes (32): MAN1A1 SEPTIN4 TIE1 GRIN2C CXCR5 TLR2 CNN3 ZFR CST2 AQP7 PRSS3 CELA1 CA7 PDE8B DHFR C21orf91 KRT13 DDT ERCC4 BRF1 ADAM7 DEFB103A POFUT3 SLC25A46 DAO GLI4 CDH20 MPV17 SORD KLRB1 MOG CRB3
Column: 41388_2019_868_MOESM2_ESM.xlsx-Supplementary_Table_1-Unnamed_50
Caption: frequency of copy number gains and losses recapitulated findings from previous studies (Supplementary Fig. **1a–d**)  Supplementary Tables (PDF)

Genes (33): HIF1A PRKAR1A ASS1 COL11A1 KLRC1 TNFRSF10D H3-3B CYB5R3 MTMR12 EMP1 FUS MSH2 KRT14 SPINT1 EPCIP CALB2 PRDM6 SERPING1 TLR3 ME1 NEDD9 OR4F21 UNC5D DCN CST3 ABCA4 UQCRH HOMER1 PEX11G GML DIAPH1 PTPRD CDH19
Column: 41388_2019_868_MOESM2_ESM.xlsx-Supplementary_Table_1-Unnamed_51
Caption: frequency of copy number gains and losses recapitulated findings from previous studies (Supplementary Fig. **1a–d**)  Supplementary Tables (PDF)

Genes (32): SRP14 KLRC2 CAPN5 VEGFC TYMP ICAM2 NQO2 SCAMP1 EVI5L EPS8 DPYSL3 GPR20 MRAP RFX3 KRT15 TNFRSF10C CRYZ HSPA2 CBFA2T3 MYCN UROD ABL2 PRKCA CST4 WDR70 ESCO2 TIMM21 FTMT DDIT3 GFER MYO6 AUH
Column: 41388_2019_868_MOESM2_ESM.xlsx-Supplementary_Table_1-Unnamed_52
Caption: frequency of copy number gains and losses recapitulated findings from previous studies (Supplementary Fig. **1a–d**)  Supplementary Tables (PDF)

Genes (30): EP300 MRPL58 KLRC3 ODC1 CBFB MAP2K6 ACADM FBXO16 NT5E CST5 DNALI1 ERBB3 KRT16 BRIX1 EPYC GP2 RAX SLC26A2 THBS1 BAAT CFAP298 CSF1 HSP90AA1 TNFRSF10B MBD3L2 GPT RLN1 SERPINB6 GLRA3 CARTPT
Column: 41388_2019_868_MOESM2_ESM.xlsx-Supplementary_Table_1-Unnamed_53
Caption: frequency of copy number gains and losses recapitulated findings from previous studies (Supplementary Fig. **1a–d**)  Supplementary Tables (PDF)

Genes (33): MRPL49 TNFRSF10A ETV6 EWSR1 CBLN1 GRINA RAD54L CTBS RLN2 BAG1 PSMC5 TJP1 ENPP1 SERPINB9 HBEGF ZFYVE16 ADAR SLCO6A1 KCNU1 TRAPPC5 MAP3K7CL FOXK2 GRIN2A FAM90A7 ST8SIA3 SORBS2 IFI27 KRT17 KLRD1 DTX1 CSTF1 VIT C5orf22
Column: 41388_2019_868_MOESM2_ESM.xlsx-Supplementary_Table_1-Unnamed_54
Caption: frequency of copy number gains and losses recapitulated findings from previous studies (Supplementary Fig. **1a–d**)  Supplementary Tables (PDF)

Genes (33): CTH SAP30 PIK3R3 PIGF ADORA3 ENPP3 CTSZ B4GALNT1 RPS6 CERT1 SCAF4 ITPK1 SCARA5 KLF9 GSPT1 ITGB4 FAM90A8 DUSP6 KRAS KRT19 FGF17 EFNA5 PPP1R10 HAS2 TMX3 FBLN1 TP53BP1 CCNF PCP2 PSMD12 ZNF474 ZNHIT2 CCL28
Column: 41388_2019_868_MOESM2_ESM.xlsx-Supplementary_Table_1-Unnamed_55
Caption: frequency of copy number gains and losses recapitulated findings from previous studies (Supplementary Fig. **1a–d**)  Supplementary Tables (PDF)

Genes (32): CYP24A1 EIF2B1 C5 GTF3C1 CD19 RAD51C SH3GL2 POMC PRL GOLPH3 LHFPL2 DOK2 STARD4 ZNF358 LAG3 AGL PGM3 KCNJ2 TYRO3 HNF4G KRT31 JAG2 JAM2 BLOC1S1 EGR1 MKNK1 XRCC6 FAM90A18 CTSK MYRF ZCCHC2 LRAT
Column: 41388_2019_868_MOESM2_ESM.xlsx-Supplementary_Table_1-Unnamed_56
Caption: frequency of copy number gains and losses recapitulated findings from previous studies (Supplementary Fig. **1a–d**)  Supplementary Tables (PDF)

Genes (33): TRIM27 CTSS GLI1 ETF1 ZNF532 DNMT3B GGT1 KRT32 RPL38 LDHB HSF1 NUGGC WDR36 PTCH2 CDH1 HAND2 FAM90A9 AK2 SLC1A1 ELK3 HAGH MCEMP1 MTMR7 UBE3A C8G TMEM258 EVA1C KCNJ16 PLN KLC1 TMEM267 PPM1B CWC27
Column: 41388_2019_868_MOESM2_ESM.xlsx-Supplementary_Table_1-Unnamed_57
Caption: frequency of copy number gains and losses recapitulated findings from previous studies (Supplementary Fig. **1a–d**)  Supplementary Tables (PDF)

Genes (31): AK4 E2F1 CEP120 ENTPD4 POU3F2 RPS6KB1 GPD1 IRAG2 CYP2J2 KTN1 KRT33A RAPGEF2 AGXT2 SAMSN1 MKRN3 CDH3 DAGLA IL7 CA9 B4GALT2 CCNO STX2 ZNF407 F2R HBA1 RREB1 KPNA2 SMARCA2 PPM1G FAM90A10 KANK3
Column: 41388_2019_868_MOESM2_ESM.xlsx-Supplementary_Table_1-Unnamed_58
Caption: frequency of copy number gains and losses recapitulated findings from previous studies (Supplementary Fig. **1a–d**)  Supplementary Tables (PDF)

Genes (31): PABPC4 SLC30A4 IMPA1 MBOAT4 SRFBP1 CACNA1B LGALS3 PPP1CB DAB1 ACTL9 EDN3 CNDP2 CPLANE1 LRP6 CDH5 NSA2 CAPN1 PREP MFAP3L LGALS3BP KRT33B GPR19 SCN4A GGT5 ERBB3 ATXN1 F2RL1 PHYHIP HBA2 SNAPC3 ALDH9A1
Column: 41388_2019_868_MOESM2_ESM.xlsx-Supplementary_Table_1-Unnamed_59
Caption: frequency of copy number gains and losses recapitulated findings from previous studies (Supplementary Fig. **1a–d**)  Supplementary Tables (PDF)

Genes (31): LTBR CCDC112 SRSF1 MBD3L5 ADAM29 RELCH KRT34 GNAZ HBM BAGE5 DEFB107B CCIN CDH8 LTBP2 EIF3E PARP8 CASP1 B4GALNT1 SLC17A1 SORBS3 PLK2 EIF2B3 GRIN2B PRKCE LLGL2 EEF1A2 ALPL DBT PRIM2 F2RL2 TEK
Column: 41388_2019_868_MOESM2_ESM.xlsx-Supplementary_Table_1-Unnamed_60
Caption: frequency of copy number gains and losses recapitulated findings from previous studies (Supplementary Fig. **1a–d**)  Supplementary Tables (PDF)

Genes (31): DCP2 EIF2AK2 HBQ1 GUCY2C ALX3 ARTN KYAT1 IQGAP2 SPEF2 M6PR BAGE4 MAFG PKIB DEFB104B GP1BB SOX4 CCDC102B SMARCD2 ANXA10 CDH11 BLOC1S1 KRT35 MARK3 CASP4 TYRP1 EPB41L1 GADD45A NPM2 EIF3J KCNQ3 FBN2
Column: 41388_2019_868_MOESM2_ESM.xlsx-Supplementary_Table_1-Unnamed_61
Caption: frequency of copy number gains and losses recapitulated findings from previous studies (Supplementary Fig. **1a–d**)  Supplementary Tables (PDF)

Genes (32): AMPD1 GLI1 MGP SUMO2 BAGE3 KCNS2 GYS2 LASP1 JMJD7-PLA2G4B EYA2 KLHL2 MAP3K3 MAX CDH13 LVRN HBZ CASP5 SMN1 SSR1 DHCR24 DEFB106B ADAMTS12 MCHR1 VLDLR PTPRK CLEC4G FER RPS7 RBFA TNFSF8 KCNQ4 DLC1
Column: 41388_2019_868_MOESM2_ESM.xlsx-Supplementary_Table_1-Unnamed_62
Caption: frequency of copy number gains and losses recapitulated findings from previous studies (Supplementary Fig. **1a–d**)  Supplementary Tables (PDF)

Genes (30): LY6E ENTPD2 TRIM37 SLC66A2 AMPD2 DEFB105B FGF1 DIO1 ATXN3 NCKAP1L CDH15 RRM2 PNMA2 CARD6 DTWD2 SCRG1 GNS SNAP23 GSC2 MPDZ HMOX2 SOX9 ZMYM4 PPP1R11 SAXO5 MGST1 LGALS9 FKBP1A CBL REV3L
Column: 41388_2019_868_MOESM2_ESM.xlsx-Supplementary_Table_1-Unnamed_63
Caption: frequency of copy number gains and losses recapitulated findings from previous studies (Supplementary Fig. **1a–d**)  Supplementary Tables (PDF)

Genes (30): NR4A1 CDH16 FOXD1 NPTX1 CCDC68 LY6H DUX4 ZMYM6 FAM170A DPYD ADAM28 SDC1 ESM1 TFAP2A NDUFA9 HERC2 PAXBP1 LHX1 MAP3K9 SERPINH1 IGFALS SSTR2 FOXS1 AMY1A DEFB109B LMBRD2 CER1 GOLGA3 CD72 GSTT1
Column: 41388_2019_868_MOESM2_ESM.xlsx-Supplementary_Table_1-Unnamed_64
Caption: frequency of copy number gains and losses recapitulated findings from previous studies (Supplementary Fig. **1a–d**)  Supplementary Tables (PDF)

Genes (30): LIG3 SRSF7 ADAMTS6 AMY1B MATN2 GTF2H3 CD3D CDR2 GDF9 NETO1 IL4R PALLD ROS1 GSTT2 CTXN1 HNRNPA1 SUPT4H1 SNURF C1QTNF3 DR1 P4HB NINJ2 CDK9 ALDH6A1 SLCO4C1 IPO13 PLAA TPMT LZTS1 GGT7
Column: 41388_2019_868_MOESM2_ESM.xlsx-Supplementary_Table_1-Unnamed_65
Caption: frequency of copy number gains and losses recapitulated findings from previous studies (Supplementary Fig. **1a–d**)  Supplementary Tables (PDF)

Genes (31): KDM4A MMP16 HOXC4 SIX3 PARD6G EMB LLGL1 MNAT1 CES1 TMEM131L ECM1 NOP2 HAL TBX2 H1-0 CD3E SV2C CYYR1 SLC28A2 PUM3 TICAM2 ITGAD FAM90A14 CDKN2A PDE6G SIM1 XPO7 TUBB2A GHRH AMY1C GFRA3
Column: 41388_2019_868_MOESM2_ESM.xlsx-Supplementary_Table_1-Unnamed_66
Caption: frequency of copy number gains and losses recapitulated findings from previous studies (Supplementary Fig. **1a–d**)  Supplementary Tables (PDF)

Genes (30): MROH2B GNAS RIMS3 NTF3 TGM5 ITGAL CDKN2B SMPD2 MTHFD1 PECAM1 MYC SPAG11A HPD GLRX HOXC5 TMEM232 SERPIND1 ZNF165 TRIM25 S1PR1 TRIM35 CD3G AMY2A SLC3A1 RCL1 TRIM2 MRPS27 CNDP1 MFAP4 CETP
Column: 41388_2019_868_MOESM2_ESM.xlsx-Supplementary_Table_1-Unnamed_67
Caption: frequency of copy number gains and losses recapitulated findings from previous studies (Supplementary Fig. **1a–d**)  Supplementary Tables (PDF)

Genes (29): RHOBTB2 CEL PPWD1 ITGAM NBN EGFLAM CLCN7 CD5 NDUFB1 SLC8A1 VEZF1 OLR1 GPX3 GNRH2 KRTAP13-1 EFCAB14 MBD3L4 HOXC6 HMOX1 TOPORS IFNG MLLT6 PPIP5K1 TRIM26 CELSR2 SEPTIN4 AMY2B ELOVL4 SERPINB12
Column: 41388_2019_868_MOESM2_ESM.xlsx-Supplementary_Table_1-Unnamed_68
Caption: frequency of copy number gains and losses recapitulated findings from previous studies (Supplementary Fig. **1a–d**)  Supplementary Tables (PDF)

Genes (29): PDE3A TCP10L NPBWR2 CLN3 AQR THRAP3 ENSA SIX6 SOS1 DMRT2 MBD3L3 IGLL1 NADK2 KIF13B ITGAX CD6 COIL APCS FAM149A IGF1 SERPINB11 NDUFB9 ZNF184 OTP NR3C1 MYO1D MAP3K7 PRKAR1A HOXC8
Column: 41388_2019_868_MOESM2_ESM.xlsx-Supplementary_Table_1-Unnamed_69
Caption: frequency of copy number gains and losses recapitulated findings from previous studies (Supplementary Fig. **1a–d**)  Supplementary Tables (PDF)

Genes (30): EXTL2 CHODL OTX2 CKS2 IL2RB GTF2H2 ARHGAP11A RRAGA MS4A1 PRKCA UGT3A1 GSS HOXC9 TONSL NR2E1 NAGLU INHBC KIF22 MTREX TSPAN1 ZSCAN26 APOA2 PDE6H SEC11C DEFA1B FBXO8 AKAP1 SOX11 PSD3 CNGB1
Column: 41388_2019_868_MOESM2_ESM.xlsx-Supplementary_Table_1-Unnamed_70
Caption: frequency of copy number gains and losses recapitulated findings from previous studies (Supplementary Fig. **1a–d**)  Supplementary Tables (PDF)

Genes (27): PDZK1IP1 EPX PIK3C2G HARS1 ITGA7 HCK SLC39A14 MS4A3 SSBP2 SPAST NEUROD2 F3 PET100 TPBG MAZ DSEL SERPINA5 MAP2K6 KCNJ4 LCMT2 HOXC10 COX4I1 FASLG CLTA CAPSL PSIP1 ZKSCAN8
Column: 41388_2019_868_MOESM2_ESM.xlsx-Supplementary_Table_1-Unnamed_71
Caption: frequency of copy number gains and losses recapitulated findings from previous studies (Supplementary Fig. **1a–d**)  Supplementary Tables (PDF)

Genes (30): NF1 SLC12A6 ZMPSTE24 ALPK2 FAM90A19 FOXA2 HOXC11 INSL6 PGF PRPSAP1 FGF20 BHMT2 FCGR1A HEXB PRB1 LIPI TPD52L1 AXIN2 RHOC MEFV LGALS1 CFL1 ODF1 CNTFR SPTBN1 ZSCAN9 COX6A2 KCNC2 DNAJC21 ARFIP1
Column: 41388_2019_868_MOESM2_ESM.xlsx-Supplementary_Table_1-Unnamed_72
Caption: frequency of copy number gains and losses recapitulated findings from previous studies (Supplementary Fig. **1a–d**)  Supplementary Tables (PDF)

Genes (25): DIPK1C TSPYL1 TNFRSF11B HINT1 CREBBP CIITA ADAMDEC1 PSMC5 KIF5A SRD5A2 NOS2 SERPINA1 PDLIM3 HNF4A AKR1A1 ARNT TTC23L CTSC LGALS2 PPM1D TMED7-TICAM2 COL5A1 PRB3 RASGRP1 HOXC12
Column: 41388_2019_868_MOESM2_ESM.xlsx-Supplementary_Table_1-Unnamed_73
Caption: frequency of copy number gains and losses recapitulated findings from previous studies (Supplementary Fig. **1a–d**)  Supplementary Tables (PDF)

Genes (28): CCBE1 DGKE FAM169A ID1 SPOCK3 CRYM TESK2 ZNF705G STRN ENPP2 MPG CHEK1 FMO5 KDM4C HOXC13 HMGCR PSMD12 SERPINA4 COL15A1 CNOT7 LIF TTK PRB4 LRP1 DEK SERF2 ASTN1 OMG
Column: 41388_2019_868_MOESM2_ESM.xlsx-Supplementary_Table_1-Unnamed_74
Caption: frequency of copy number gains and losses recapitulated findings from previous studies (Supplementary Fig. **1a–d**)  Supplementary Tables (PDF)

Paper: PMC6756070 (part 1 of 7)
